Paper: PMC9297641 (part 9 of 92)
Source: Rummagene, which extracts columns of genes from supplementary tables. Genes are given as human symbols even where the study used another organism, and not in the table's order.

Column: 12920_2022_1306_MOESM3_ESM.xlsx-GO_gene_sets_used_in_the_GSEA-Unnamed_44
Caption: Additional file 3. GO and KEGG gene sets used in the GSEA
Genes (2367): NDST4, RGS2, TBK1, TFRC, HLA-G, HLA-DQB1, BRSK2, PPIA, PAXIP1, PCDHGB2, CXXC4, PRKCG, ACAA1, BLVRA, MAOB, YTHDF1, ABL2, BRCA2, IL23A, PSMC3, IRS2, PAX1, SKI, CNR1, ACR, FXYD2, SLC25A19, SLC11A1, METTL3, SON, ZDHHC3, NSD1, TMEM67, ZC3H3, PRKAR1A, XRCC4, OR5AS1, RAD21, LRP5, PPM1E, CCL3, MYCN, LIMS1, MDH2, BUB1B, ANKRD55, GNAO1, HAT1, FBP1, PDGFA, RBM4, MMP2, BRCA1, STX16, GMNN, UBE2I, KIF5A, ACTR10, STX12, NFKB2, SLC25A13, RAB11FIP5, SNX2, EPS8, PUM2, ANXA1, PRKCA, PRDM9, EVC2, COL6A1, CD300A, ASCC1, KCNN2, PITPNB, AP4E1, SOD1, ACLY, TEX264, CLDN19, TRIB2, CARD11, IRX3, TTYH3, ANXA8, CRKL, CTBP1, NEK10, KALRN, ALKBH8, LRRTM2, VWF, MAGEA3, VIL1, GLRA1, LIPC, FASLG, ITK, CLCNKB, WDR1, RREB1, CTNNA1, CPA3, GAPDH, ARHGDIA, GMDS, MME, RRAS2, HTRA4, RHBDD1, SOX10, CSNK1D, CLDN5, CYBRD1, BCL11A, PFN1, PIGY, CTH, USP36, IL1RAPL1, PARN, SULT2B1, RBPJ, RPS3, FANCF, AGXT, ANTXR2, ERCC4, INPP5E, HPN, CYP2A13, IFNAR2, EPHB1, TRAF2, STX7, BAX, FLCN, GNS, CBFB, PTTG1IP, HLA-DRB4, SMARCB1, CAV1, GATA1, CEACAM1, FANCD2, PLA2G4A, SCN9A, SDHC, PCBP1, SEC61A1, MRPS2, HSPA8, ADD2, USH2A, GPR68, ABTB1, LTBP4, SNCA, B4GALT1, C1QL3, AMHR2, RPL34, CEP250, ATP6V1H, AKT3, HOXB1, SLC39A14, METTL5, PERP, ANKZF1, FOLR1, HLA-DRB3, OR5B21, GLI3, SNX1, SIRT7, CETP, NCK1, MAP3K7, FIBP, MFN2, CYP17A1, PRKAR2A, DLG2, ARG2, CLN6, CALM1, RAB18, SYP, PMFBP1, APOBEC3G, ATP1A1, PIM1, EMD, PELO, SREBF1, GSK3B, RCN3, PEX5, ARRB1, MAPT, CHD2, MX1, EEF1A2, HSD17B4, HNMT, FANCG, UBE2F, GNRH1, MEF2C, KCNIP2, PNKD, ATP1B1, OR5T3, TP53, PODXL, MYOC, ALB, GK, TAPBP, NDUFS3, PECR, PDE2A, PTPN23, ATP8B4, SIRT1, VAC14, APOC2, STMN2, FSCN1, ATP6V0A2, ATP6V1G3, KCNJ16, FFAR2, RAB21, PLA2G2A, AMN, SHOC2, PSMB8, PSMB6, OXA1L, MRPL1, BRAF, BID, PGM3, TINF2, ADD3, IKBKG, TTF1, IFT80, COX4I1, TMSB10, PHOSPHO1, CTCF, SWAP70, HLA-DPB1, TRIM28, CBR1, PGM1, PPP1CC, ZFP36, PTPRC, LMNB1, HSPA1A, SOS2, TALDO1, EREG, SMAD4, SENP2, ERBB2, CALM3, HUWE1, ERBB3, HDAC4, NDUFB10, MED12, PEX3, PRNP, RARG, ACE2, SLC39A8, SURF1, TFDP1, CAB39, SMPD3, ZBTB1, EIF4E, FER, GNB3, OPA1, RAB27B, RPL19, PGLYRP1, SREBF2, SLC6A4, BICD1, SLC8A2, RAB5C, ATRX, RPS19, FBXO27, CNN2, SRGN, PTDSS1, CREBBP, RBM28, CSNK2A2, MMP26, IRAK1, NARS2, KIF2C, PPP2R5D, ACACA, CLN3, FABP1, QDPR, NPHP3, MYO18A, BBS4, RFC2, CSN3, SLC39A4, AXIN2, FOXP3, CLCNKA, MTBP, KLRC4, NPTN, TMEM107, TWIST1, DSC3, DGKQ, CHAT, DNASE1L3, USP7, GTF2F2, TNFSF10, DNAJC15, SYNJ2BP, CLEC7A, PDE6D, LPL, HTR3A, BSG, IFT20, TAF1L, UHRF1, RGS4, LTF, ACTL6A, PRKD2, ALDH1A2, KBTBD2, ASNS, ALG14, WNK1, SNX19, SLC30A1, DAP, RPL35A, DIP2A, ADH5, NAP1L2, SNED1, OFD1, CD84, EPHB4, CROT, UBE2L6, PITX1, IL10, UNC119, PPP1R10, MVK, MRPL13, KIF7, RAC1, PSMD12, MTPN, CDKN2B, ALG3, IMPACT, TAF9, ATF6, PRKCE, COL11A2, KATNA1, PLCD1, COG4, SKIL, SAMD9L, TFAP2A, DHPS, ANTXR1, GNA12, ARRB2, BRPF3, TRRAP, CLCN3, ALG8, DHH, RARA, CST3, MFAP5, ATN1, SLC6A12, USP18, HLA-DOA, UNC5B, ATP1A3, SMARCD3, ASXL1, RPL31, AAAS, MYOZ1, SUZ12, TMIGD2, SAR1B, IL2RB, NDUFS8, SRC, KDR, TOMM7, SOCS1, ETS1, KRT17, WWOX, LEPR, IQGAP2, POMT2, ETF1, FBLN1, SOX4, CMKLR1, CTSH, F2RL1, B3GAT3, DDX51, VAMP8, DDX3X, DUSP5, INPPL1, MORC1, RAB14, CD2, VGLL4, CSNK2A1, PMM2, ANAPC4, SPG21, FH, MRPS33, MYH7, LYST, TGIF1, UROS, VAMP1, NPPA, AGRN, SMN2, RPL27, SLC25A20, SEMA4A, CD74, RANBP17, ALG12, CYB5R1, POU2F2, BMP2K, ZNF675, GADD45B, NOS1, NISCH, CCDC8, COL1A2, PFDN1, PARP6, APOL1, SMS, FZD5, CAMK2N1, OMA1, BANF1, AP1S2, VILL, STXBP5, RFX2, GABARAPL2, RPS6KA3, HCFC1, MAPK8IP2, TSSK4, ARL1, GTF2A1, ZDHHC8, TBP, SCAP, GDF9, PSEN1, ST3GAL1, CACNA2D2, CHST3, DKK3, FERD3L, SGCZ, RAB3GAP1, IL2RA, BACH2, CYP3A5, PPFIA3, ZNF639, RNF26, CCNY, P2RX4, DLST, LRG1, ZW10, LHX4, RPL7A, UQCRFS1, SESN1, CNBP, TTC7A, PRDM7, PTEN, PUS7, LMBRD1, B4GALT5, CAPG, ADAM17, TDRD3, APOA2, RPL26, PLCG2, ATP2B4, RPS7, ATG5, TNF, KIF1B, MS4A2, ITPR1, STX11, GLDC, ATP2A2, CANT1, PPT2, ARL2BP, GUF1, DMPK, LAMP3, CD55, TACR3, POU4F1, TCN1, MR1, DPH1, SEPHS1, YBX2, SOCS4, PABPC1, ABCD2, NDN, CTRC, GH2, F7, AVPR1A, CHD7, CHRNG, PLA2G3, ABCC9, NEDD4, UBQLN2, TRIM67, PPP2CA, DKK1, PLXNB2, MAPK9, ZCCHC4, ITGA7, AP2A2, GNL3L, KRTAP21-1, IQGAP3, TNRC6A, MAPKBP1, SYVN1, RBKS, ANXA3, FBXW8, AP3B2, GATA5, IFNG, TPX2, SIX5, RAET1E, SLC4A1, CLPB, DNASE2, EDN1, OCRL, PLA2G7, RICTOR, TLR4, BCAR3, NUP210, USP25, HTRA2, APP, TWSG1, BUB3, KIF25, ELOVL6, TRAIP, RNF146, COL11A1, TMEM100, FBXO15, SLC37A1, NF1, GPS2, IFNA14, KRT6A, APC, CDKL5, TDP1, MAPK8IP3, SEMA3E, NUP62, SERPINE1, NOX4, SSBP1, SUCNR1, SLC29A3, FZD7, VTI1A, CPS1, TESK1, CHCHD2, ANG, CEL, TREML1, MYH11, NIPBL, COL10A1, MBTPS2, CNKSR2, EGR1, HSPA4L, MMAB, P4HB, EGFR, NFE2L2, POMT1, YTHDC2, SLAMF7, DHX30, KRTAP10-4, ASH1L, NR1D1, OMD, DYNC2LI1, PRDX2, KIF13A, HSPA1B, VDR, PSMA1, GALNT1, PCSK1N, TRIP12, NRP1, CPEB3, SLC6A1, JARID2, LYAR, SLCO2A1, SLC25A29, FMNL2, JAK3, TXNRD2, PIP5K1C, IL1RAP, TSC1, ALDOB, HYCC1, BECN1, FGA, SNX14, MAPK14, CCT5, EEF1A1, PCBD2, CHRM3, LRRC32, SORL1, CEP350, GFRA1, PTS, ABHD6, AKT1, GDI1, ATG4B, RPL15, PLK1, DHX9, SLC12A2, TAF6, GATA2, TRIM60, PDCD5, COQ2, C5AR1, SPTBN5, TNNI3, LIG4, MLH3, PKN1, TOMM20, THBS4, RIMS4, CRHR1, POU3F2, KNTC1, GLS, UBE2J1, OLR1, ANK1, PHLDB2, RRAGC, ATP6V0C, NDUFS5, POLG, UCHL5, ZNF304, EHHADH, GNAT1, SCARB1, HMGCL, MAPK1, SMG1, DAG1, TRAF3IP2, EPHA4, LIX1, EXOSC2, UBE2J2, CAMK2D, BCS1L, POLR2I, HTR1D, C4A, BCORL1, RXRA, VANGL2, MYBPC3, RAI1, BCL2, BSCL2, PTPN14, RNPEP, GAS1, MVP, VASH1, PNPLA2, ADHFE1, LRIG2, FNBP1L, CAPSL, TPI1, POLR3A, CXCL12, ACIN1, ACTR6, FOLR3, NLGN2, SCN4B, GAD1, GBP5, ECT2, NTSR1, DGAT1, HOOK2, NDOR1, GRIN1, USP54, ICMT, CD81, GRIN2B, TOR1A, PKD1, FNDC5, C21orf91, RERE, SEC23A, RAB11B, RAD52, SLC35C1, HSD17B8, SLC24A1, AHCY, RPS26, MTRR, MPP1, PLS1, ARK2C, BGLAP, DCUN1D4, YY1AP1, SLC2A1, LPIN2, GHSR, EEF2K, FCGR1A, SLC25A24, RTEL1, ADAR, MYL2, ZNF148, LINS1, CEP192, RUNX1, KCNQ2, BAD, TSC2, KIT, NUP214, WDR19, PCSK6, C1QBP, TRAPPC2, GNAI2, ADRA2A, PDE8B, CLK3, TBC1D5, ST14, GATAD2B, PROC, IL21, ENG, CCR10, TGFBR2, ZNF335, SPTBN4, ITGB5, GDF3, AMBP, DCST1, HK1, NSUN5, MAG, SHANK3, MRPS21, LDLR, KCNQ1, CCL13, SLC45A3, FBXL7, MAPK7, SLC13A3, CNOT4, GFPT1, SLC5A3, AGER, CYB5A, ENPP2, NFKBIA, HLA-DPA1, PANX1, SLC4A7, SEMA3B, USP53, MBNL1, PKD2, DGCR8, NPEPL1, VAMP3, TAC3, CAMK1, ZBTB7B, ZP3, HSPA2, MADCAM1, LYN, TTC12, POLR2D, NSMCE1, BBS1, APH1B, EDA, BBC3, SNRPD2, NDUFA1, PMAIP1, MEN1, ID3, MATR3, PPBP, MMP9, DPH2, PSMA3, JPH3, GSC, CHMP2B, ALKBH4, KCNE1, PDPK1, SNW1, SDF2, OTUB1, GDF1, GP1BA, C9orf72, AP3B1, ABCC6, PLD4, MPI, FUCA1, LRP1, ARHGEF2, ASAH1, CACNB3, SLC17A5, TRADD, SMOC1, B3GALNT2, SPG7, GBP1, NQO2, NCR3, CLSTN2, WNT3, MUTYH, POLR3H, GUCA1A, IMP4, TSLIG1, MTRF1L, NGDN, SLC1A4, SNIP1, CDK5RAP1, ZMPSTE24, KCNH3, CPLX1, CLASP1, DCX, FANCM, SOCS3, GM2A, BOK, OR5AR1, NTN1, SPRR2B, ATP8B1, SLC2A4, PEX13, BCL3, NODAL, EFNB1, CATSPER2, CACNA1I, CPNE3, ID2, PAF1, GCNT2, SMAD6, ATP6V0B, RNF113B, NPR1, AHSG, HSPA1L, WDR33, SP1, NUMA1, DMD, HRH1, SLC26A2, TMSB4Y, SYF2, OBSCN, HAP1, IDH1, UBIAD1, DNM2, DCTN1, SNAP25, KCNN3, CBL, TPM1, LOXL3, PRKAB2, DVL2, PYGL, OAS3, SDF4, PRG4, DMAP1, RAB34, NUP155, HPS6, SLC20A2, MGST1, SLC8A1, MYO5A, LZTR1, APTX, KCNJ9, TPP1, ADM, OR7D4, CLCF1, JAK2, GNL3, FAM111A, DCN, PRKCD, MSH2, CDKN1B, RAN, ARHGEF12, PDE8A, SLC25A4, RFWD3, PLP1, ABCA2, FBLN2, SMAD7, PAK3, FOXM1, GMIP, GATA3, MUC20, GNAT2, KIF2B, MEIS1, GBA1, CHEK2, MTHFR, SLC10A7, GTF2I, COCH, BAMBI, DLX3, GRIK2, MYL6, NPHS2, POLR2L, DNAJB1, C8G, SCO2, GMPS, CTSZ, TMEM18, SMARCC2, RRM1, TRPC4AP, CYP27A1, EDNRB, CPT2, WDR4, ALDH5A1, RPL18, LAMC1, SIRT3, EPX, FXR1, HOXB4, NAB2, HTRA1, CYP26C1, EPB41L2, MTO1, TSPO, MYO7A, COL2A1, HOXA9, NME4, DCC, MSN, IDH2, ATP12A, PICALM, IDUA, THOC1, HIP1R, FBXO38, MYBL2, TGFA, PEX26, STIM1, TEX12, GTF2IRD1, NPHP4, IQSEC2, GPR119, GNB1, GNG4, ITCH, VPS13A, TMPRSS12, GRB2, KCNJ14, PITPNM1, CTLA4, ICAM1, PPP1R13B, CLTCL1, EHMT1, GCH1, CLNS1A, PALLD, TARBP1, RNASEH1, DAXX, MYD88, TSEN2, ANKRD50, ODAD4, STAT3, CCDC69, RBMS2, NEK7, CHI3L1, CPAP, IL1R1, STYXL1, NMNAT2, IL15, G6PC1, ABCG1, SIX4, CXCR4, PTPRS, SRF, TK2, NPC1, EPHB2, FKBP10, MGAT5, RNF135, AURKA, CHMP4C, IFT38, VPS13B, TFB1M, MTM1, DNM1L, VCAM1, RABGGTB, CCL5, CYB5R3, PGLYRP2, HS6ST1, IMPDH1, PSMA5, SLC7A7, DLD, SPRED2, DPM1, HESX1, VIM, SLC18A1, TSEN54, ARSB, CSK, MAPK15, YWHAH, FRG1, ATXN2, ROCK2, DRD3, PHKG2, TRIM32, OR2M3, PIK3CA, LPXN, GPC4, PYCR1, BTK, RAD54L, DR1, GAS2L2, DBN1, ZFPM1, COG1, PRDX1, BOLA3, CYP2E1, BTG3, DHCR7, ETFB, DNAJC6, NUP160, POLG2, ASCL1, HMGB3, SYK, PCDH19, KRAS, SFRP2, ERRFI1, CDC73, SLC3A1, COL1A1, PLK3, SFXN1, CD79B, ARHGEF7, PIGL, CBS, PPP1R3B, SOX8, BDNF, TAF10, ENPP1, BRD1, KCNN1, CAV3, SCARB2, MOAP1, MYC, PARK7, MAD2L1, TRMT5, UFM1, ANXA8L1, ALG9, GSK3A, CPT1C, PCK2, TP53BP2, TRIT1, CSH2, SCNN1A, CYP26B1, KIAA0586, FAS, FBXL12, HNF4A, PRKDC, ANPEP, EZH2, GPC3, NCOA3, SETD3, SASH1, NDUFV2, GCNT1, IFNA16, TSPYL2, TMTC3, MT1E, GFM2, DRC4, TLR3, DPYD, DDX20, INSR, GLYATL2, INPP1, DRC2, PRKCQ, WDR3, SEC24C, KCNQ3, RUNDC1, BDKRB2, FGF11, TRIP13, TICAM1, MYH6, MAP1A, TGFBI, SNRPB, IL4, HOXC4, OSTM1, COXFA4, UPF3B, PROK2, CDH23, GLB1, CD200R1, SATB2, DLG4, HEXB, APOA1, RPL4, F2R, PPWD1, LDLRAP1, TCF20, CACNG5, GRIK5, NUCKS1, PUS3, DLC1, DNALI1, AP2A1, FGF19, VCL, DYNC1H1, BRD4, FOXF1, GALC, FANCC, IL17RD, HERC2, CD38, SFRP1, LIG1, WASF3, IQGAP1, UNC13D, ZSWIM6, IRF4, TGFB1, IL1B, XYLT1, HINT1, FXN, MUSK, ELOVL4, KCTD1, CYP1A1, SCARF1, LMNB2, SELL, VCP, OR1L8, SCT, SLC34A3, MYH3, GTF3C5, SRP72, GSN, XRCC2, PURA, DISC1, XKR8, PRKCZ, DARS2, PDGFD, MYF6, CCND1, LYPD1, MSTO1, FOXE1, FZD9, SS18L1, ACTN2, JUP, POLE, RPS6, AVP, MAD2L2, SLC16A12, TBC1D1, FOXJ1, FBXO32, NSUN2, TSLP, PSMC2, AKAP8L, CHST12, DCT, IFNGR1, SCNN1G, USP22, DOCK5, CLTA, ING1, IRF1, WTIP, TAF1, MRPS11, ADIPOQ, P2RX1, NCKIPSD, RPS23, TPRKB, TERF2, SPRED1, CLDN1, CLDN11, SLC19A2, PTGS2, IDH3A, CCDC47, RASA1, BMP7, NUP98, ALOXE3, PIK3CB, RNF139, SGCG, CIDEB, NCOR2, ADH6, RYR2, IL6R, PDK3, RNF13, ABCB4, FLNB, PPP1R12A, PDSS2, PSMA2, GPD1L, ESR1, POR, ELN, IL6ST, OGG1, KIF5C, CCR3, PEPD, CSTA, MSH6, USP14, DSTN, HDAC1, FADD, ACADM, MFAP4, GALNS, PTPN3, APLN, FUCA2, SLC2A8, HINT2, ALKBH6, TICAM2, HLA-DMB, ABCB11, TBX22, MEFV, CTSL, GUCY2D, ISL1, TRIM36, SNX5, MKS1, BACE1, INSIG1, TRIM5, SCN1B, DLX1, IFI16, PABIR1, ACOX3, DAD1, PTPN6, CYP11B2, MTIF2, GDAP1, PDGFRB, OPTN, DHX38, NLGN1, GNAQ, PEX14, ATP1B3, PDE9A, AMOTL1, SIX3, LIMA1, TYRO3, TAP2, NR0B1, PSMD2, PISD, ATP1A4, KLHL22, BIRC2, SLC25A10, SLC9A3, ECM2, NPR2, PSMB10, ADCY4, NEFH, RP1L1, SLC16A2, RAB33B, STK36, SETMAR, HTR2A, CRLF1, CD28, HDAC10, FIS1, SLC16A11, DST, GDF15, PDE6H, TMEM106B, PIK3R1, MTX2, MPG, SPTAN1, NEK1, NT5E, ALOX12, MCM3, LANCL2, ADCYAP1, TERF1, CACNG8, BLOC1S1, CFHR1, ATXN3, SMARCE1, IFT57, OR10S1, PEX11B, ERCC6, GATA4, PEX10, DNMT3A, SLC35A1, HPGD, PARP1, SAMD4B, PSAP, BRF1, KLF6, SETBP1, KPNB1, CAPN3, ABCG8, CHCHD3, SMARCD1, ATP2A3, IL18, MRPS18A, SLC9A7, ESPN, MCCC2, MYCBP2, SPTB, IL6, CSRP2, STAT5B, RDH12, DNAJA1, COX11, DPP4, SFPQ, FLNA, STXBP1, UCP2, CDC42EP4, AK2, WT1, SPOCK2, CTNND1, RABGEF1, YTHDF2, THEM4, PPP3CA, CASC3, INSL3, PRSS12, VEGFA, KCNK1, GNPTG, FGF23, IL4R, SLC37A4, NOX1, NEB, SOD2, FABP5, CCNB1, TNFSF4, PTPN2, CD244, TNFRSF4, UMOD, ERCC3, HIRA, VHL, CNR2, FOXE3, DIXDC1, SMAD1, TOMM40L, USP8, GPHRA, HRAS, GP1BB, HMGA2, PSMD4, EDN2, BMP2, NDE1, GORASP1, CRADD, IL7, RPL39, GPRC5B, BBS7, AUP1, LRBA, PHLDA1, MARCO, ARF1, LMX1B, STK11, MYOD1, CCL2, TRPV4, RIGI, AHNAK, ARHGAP4, ITGA2, SAA1, FCER2, SDHB, TBX19, CIDEC, TTN, MAP3K1, TMEM38B, HBM, B3GALT6, PDXP, EPHB6, POU3F4, SKAP1, COL9A2, PPP2R1A, POLR1D, LCTL, EPC2, GNPTAB, CSF1R, MASP1, FGB, SLC43A1, ODF4, PINK1, RPS27L, TP53INP2, NOG, PAX8, BAP1, ZNF585A, AATF, SLC24A2, ATAD1, SHH, AGTR2, PCYOX1, BCL11B, PGAP1, COBL, MRPL27, ACTB, FAM107A, EGF, IGF1, COL6A3, PTAFR, SLC1A2, MYO1B, CD22, SP110, BTRC, INSIG2, CRY1, HPRT1, SMAD3, TRIM44, RIPK2, PAM, ARL6IP6, TREX1, NAGA, GMPR, TBX3, PEX7, TMSB4X, REST, CD209, NDUFC1, CCDC24, ABCC1, DYNC1LI1, DNAJB5, PLEKHA4, UBE3A, DNMT1, FGFRL1, PLN, TRPM6, HP, CNOT6, CD36, ATP6V1B2, PIK3R2, RHOBTB2, DUSP1, FGF6, CAT, IL27RA, DNAH10, ARMC9, HCRT, PPP2R3C, RPL26L1, MGAM, CNOT3, BBS12, FOXF2, RAF1, ERC1, ANKS1A, RPS18, CRELD1, DAPK3, ST6GALNAC5, SLC44A1, AP2M1, BIN3, NUCLEOLIN, STARD7, NDFIP1, MEF2D, CHD8, TRIM37, SMAD5, PDHA1, PPP2R2B, EHD3, MDM2, DACT1, DNAAF11, PRM3, KRT3, AP1G2, PEX6, FFAR3, UBE2M, PTPN11, GPX4, CCS, CKS1B, FUNDC2, COPZ2, SLC30A8, INS, FTO, CYP8B1, CYBA, KIF19, REN, ATF4, NUPR1, SEMA4G, DEAF1, POU5F1, SHROOM4, IRF5, STAG3, LRRK1, TRDN, CPT1A, E2F1, SMCHD1, OPN3, ITGAM, LRRC47, GTF2H2, ITGA2B, LGALS3, NTNG2, PSMC5, IL7R, POLA2, LMOD3, NOTCH1, HLA-DRB1, EEF1E1, CCNF, PPP3CC, IGF1R, RBM22, PARP14, PTPRQ, SEC61G, SLC26A1, GPR137, FGF13, CTSD, TPM3, DMXL2, RPUSD2, SEMA6A, UHMK1, RPS14, CR1, CLTC, OTUD6B, PPP2R2A, MNDA, PIF1, HSP90AB1, MGAT5B, USP44, ABL1, ATP6V1D, ACSS1, PEX12, SMARCA5, PIK3R4, AURKAIP1, UTP20, PHF2, TCF15, SPIRE2, PRPF19, ERCC5, CHTF18, PCSK9, SGPL1, ZC3HAV1, CACNA1H, HES5, CYFIP1, PRDM5, GTF2F1, APOBEC3A, PTPRJ, RPS16, WRN, RPSA, RIF1, HGF, SLC6A15, KREMEN1, PIGC, CXXC1, SLPI, ALDOA, SLC9A1, RBMX, USP10, HAAO, BLM, LHX5, PTPN22, E2F3, CNIH3, MAP2, MC1R, ZFYVE26, MTMR12, SDHA, MYH9, BMP6, MAD1L1, CRK, SNRPN, CYP4F12, OVOL2, MYOM3, TBC1D24, TANC1, SH3BP5L, DLG3, ERF, MED8, PIK3CD, PPP1R2, FGF1, GAP43, SLC25A23, ERCC1, PCCA, IFIH1, STX1A, HMGCS2, BLOC1S3, TGFBR1, RNF122, MAST2, PNKP, SLC31A1, POLR2G, RAB11FIP2, CNGA3, GDPD2, MYLK, IL5, FOXH1, AQP1, GPI, IRS1, LHX1, NDUFV1, TRIM6, EXOSC3, CNGB1, ATP7B, PDHX, SULT1A4, FBN1, GSTA2, CRB1, CORO1C, GAS6, UBB, BIN1, ACTN4, DNM3, RSAD2, BMPR1A, EGR3, STAU1, ABCC2, KIF13B, KLF4, BTNL9, HAVCR2, SRI, NLRP3, TRAM2, PPP1R3D, CCDC40, SNRPG, NDUFB6, KCNAB1, IDH3B, GREM1, ARSA, BCL6, DSP, SLC25A5, PIM3, JAG1, TJP2, RPL35, PRKAG2, TBX6, CAMSAP1, KCNA1, GSTP1, S100PBP, PRPF3, ABCA1, CPSF3, SLC5A9, MLYCD, CDT1, NDEL1, CASP3, PPP1CB, DLL1, IL12RB1, PDGFRA, PTPRN, GRB10, PCGF5, S100A10, CD3D, TNPO3, AAK1, MLLT3, PAK1, CRYZL1, ALS2, NEU1, KCNJ5, XYLT2, SLC25A12, ALOX5AP, KPNA2, CAMK2B, CD59, RAD51C, PPARA, ROM1, GAL, MECP2, AKT2, NEDD4L, HIP1, TMC8, CD47, NGLY1, MYOT, PAQR7, L1CAM, KCNAB2, KLHL20, EP300, ATF2, GPR161, SLAMF1, HMGA1, ALDH18A1, USF1, EWSR1, PADI2, MCPH1, LAMB3, C19orf12, EPB41L5, POMGNT1, KCNMA1, KPNA6, PDGFC, NTRK2, MDK, RPL23A, ING2, SERINC5, ERCC2, PDE4D, RIPK1, KRTAP10-5, GSTK1, YWHAG, PHKG1, IL10RA, SRM, TACSTD2, HLA-B, ADCY8, HIF1A, ZAP70, CAV2, LEMD3, TRAPPC4, TEAD2, AP4S1, DUSP10, PYCARD, PHEX, SYNE1, PML, DHODH, FRMD4A, NME2, CCR2, MID1IP1, MKLN1, MYOCD, GTF2H5, AHI1, NSDHL, MGAT2, NUP43, ELAVL4, PTK2B, IKZF3, AHR, PSMD5, C5, RYR1, EEF2, MTHFD1, GZMB, BCOR, ILF3, FAM20A, CBX2, HMGB1, FGF3, CBX5, CYLD, RAB3IP, IVD, PPP5C, LSM6, LSS, RAB10, TPCN2, CAMK1D, CRABP2, IRF2BP2, SLC16A3, ASCL2, HADHB, CTNNA2, KCNJ8, YWHAZ, COL6A2, ANXA11, NBL1, ALPP, RANGAP1, LRP8, ARG1, MMP1, CLTB, ACOT4, OAT, NDUFA12, NOTCH2, TYROBP, CFAP418, LEP, RHOA, TNFAIP1, MLC1, AXL, AKR1C3, CD1C, PRICKLE1, TCF7, PDGFB, MRPS7, FES, EID3, TOPBP1, AP4B1, TPCN1, SLC6A9, NR2E1, SDF2L1, CFI, GPR37, CLEC12B, DCLRE1C, IFT81, PSD4, TBC1D14, RPH3A, LIPA, HYLS1, PBX2, CRTC2, SLC5A6, SETD1A, SCD, RHOBTB3, CYC1, CXCL9, CACNA1A, BIRC5, ATP8A2, AIP, RAPGEF1, ZFP36L2, GPC5, DGAT2, SIN3B, ME2, EED, NCF2, CDC6, FKRP, B2M, STMN1, HAX1, EXOSC10, PHB1, CALR, TBX21, PASK, ZC3HC1, HIC1, IFITM5, HOXA5, MRPS25, GPR101, EXT1, SDCBP2, POLH, ASH2L, NOL3, RPS29, CNOT1, PIK3C2A, RB1, ZDHHC4, NDP, CNOT7, SPHK1, RIPK4, COL18A1, SMPDL3B, TERT, GABRA2, BUB1, RPA1, HSP90AA1, MACF1, HOXA2, ANGPT1, ZCCHC3, CRIPT, ARHGEF10, FBXO7, MPV17, SETX, TPM2, RTN2, MORF4L2, GDNF, TNFAIP3, CFH, SMO, ARHGAP22, AGA, SEMA5B, KIFC3, CDC42, RTP1, SAV1, NR2F6, FGF2, SORCS3, GDF5, TNFRSF1B, CEP55, PLCB3, CENPF, ANAPC7, PAX2, GFI1, DVL3, MAFB, TAB3, LIN9, GLI1, KCNJ15, POU2AF1, GNAS, RPL37A, MRPL11, GKAP1, ATR, PHF14, SLC35D3, KRTCAP2, LRRK2, GTF2E2, HFE, SPTLC2, HCN1, YWHAE, ATP6V1F, PSMD10, PPOX, DKC1, SCN10A, TPR, ADRA2B, E2F4, PLCB1, PIK3R5, NRAS, OPRM1, RBBP8, ITGA3, PPP1R15B, NF2, EVI5L, RDH14, COL4A3, SRY, KLRC2, NDUFS2, HMOX1, PGAM4, IFT54, GABRA5, SLC15A4, VPS4A, PELI3, HOXD13, EVC, ASF1A, POMC, TBL1XR1, CENPH, CX3CR1, STX18, DDIT3, LMNA, SYT11, GSPT2, CCNE1, ATM, NOL9, MAN2B1, CUL2, PHOX2B, IL12A, CCR7, HLA-DQB2, KRT1, UBL5, NUBP1, LIPE, DYRK1A, HIPK4, CYP2J2, TBCE, MYB, CSTB, FOLR2, TSKS, GPSM2, IL17RC, NME1, SLCO4A1, SH3BP1, SFTPD, GJB1, PRKCI, PEF1, COL17A1, UBE2L3, RAB5A, TBL2, TGFBR3, TMED7, LIF, HEY2, CPNE2, FKBP1B, MIF, PTPN1, DYNC2H1, WNT7A, P2RY12, CDK5RAP2, DICER1, COX7B, ACACB, DOK3, FLOT2, OXSR1, FANCA, GGT1, SOS1, ARID1A, ADRA1A, TNFRSF21, NEFL, CNTROB, MMP14, SLC44A5, GCA, DDX1, GPC1, NEK9, SPARCL1, FGF20, TOX, MAN1B1, ADRB2, LDB3, SHC3, NDUFB11, KYNU, GCG, DHFR, ADORA2A, RPA4, FHL1, TNNI2
